Source: Rummagene, which extracts columns of genes from supplementary tables. Genes are given as human symbols even where the study used another organism, and not in the table's order.

Genes (7): KIT PTPN11 BRAF NRAS JAK2 KRAS EGFR
Column: biomedicines-13-03026.nxml-Table_1-Genes

Paper: PMC12731007
